Paper: PMC11484480
Source: Rummagene, which extracts columns of genes from supplementary tables. Genes are given as human symbols even where the study used another organism, and not in the table's order.

Column: rsob.240206.nxml-Table_4-primers
Genes (5): GAPDH DVL3 FGFR1OP2 SIKE1 SLMAP
